Paper: PMC8608887
Gene lists read by software from the paper's tables and supplementary files (Rummagene). Names were converted to human gene symbols, whatever the organism studied; row order is not kept.

Column: 41598_2021_Article_2246.nxml--Gene
Caption: showed the greatest fold upregulation in osteoclasts on cartilage versus dentine (8.89-fold, p = 0.0**1**)  Top 15 over-expressed genes in osteoclasts on cartilage. LFC Log fold change; padj p value adjustedMMP8PER2GCKDOCK10CCR7HEBP2TPM2STAG3H2AFYOSBPL8DIRAS1NSD3GATSCLDND1LGI2
Genes (14): CCR7 CLDND1 DIRAS1 DOCK10 GCK HEBP2 LGI2 MACROH2A1 MMP8 NSD3 OSBPL8 PER2 STAG3 TPM2
